Paper: PMC2724991
Gene lists read by software from the paper's tables and supplementary files (Rummagene). Names were converted to human gene symbols, whatever the organism studied; row order is not kept.

Column: v1.xml-Table_1-Marker
Genes (14): CCL1, CCL15, CCL17, CCL18, CCL20, CCL22, CLEC4A, CXCL10, CXCL11, CXCL9, IGF1, IL10, SPHK1, TNFSF14
